Source: Rummagene, which extracts columns of genes from supplementary tables. Genes are given as human symbols even where the study used another organism, and not in the table's order.

Genes (193): ACOD1, ADAMTS15, ADAMTS3, ADCY1, AIM2, AKR1B10, ANAPC15, APP, AQP3, ARHGAP24, ATP8A2, AXIN2, BABAM2, BRCA1, BRCC3, BST2, C18orf32, CAMK4, CASP4, CCDC85B, CCL8, CCNB1, CD276, CD44, CDC20, CDC25B, CENPA, CENPH, CENPK, CHEK2, CHRAC1, CLCF1, CTSB, CXCL10, CXCL2, CYFIP2, CYP1B1, DAPK2, DIMT1, DKC1, DLGAP5, DONSON, DSCC1, DSEL, EDA2R, EDEM1, EPHA4, EPHA7, EPHB1, EPHB2, F2RL3, FAIM2, FBN2, FCER1G, FCGR3A, FERMT1, FLRT3, FRZB, FUT8, GATA2, GPRASP3, GRP, GSPT1, H2BC11, H3C6, HELB, HIPK2, HLA-C, HLA-DQA2, HLA-F, HLA-G, HS3ST3B1, HUWE1, HYAL2, IL21R, IL36RN, IL4I1, IL4R, IQSEC2, IRAK2, IRAK3, IRF1, ITGB3, KIF18A, KITLG, KMO, LACC1, LBP, LIN28A, LOXL3, LPAR1, LRRK2, MACIR, MAD1L1, MAP1B, MAP4K4, MDK, MMP2, MPC2, MRPL53, MRPS16, MYD88, NANOG, NBN, NCAPG, NECTIN1, NEK6, NEURL1, NGEF, NKG7, NKX6-1, NLGN2, NOTCH3, NRP1, NTRK2, OAS1, OPRL1, OR2A42, OR2K2, OR2L13, OR51B5, OR56B4, OSR1, PAX6, PCDHA7, PDSS1, PITX1, PKLR, PLK1, PLPP3, PLSCR1, PML, PNP, PPARGC1A, PRKCB, PRKG1, PSD3, PSME1, PTGES3, PTN, PTTG2, RAB34, RAB7B, RAD50, RAPH1, RASA1, RASAL3, RB1, RECQL4, RESF1, RET, RHNO1, RIGI, RNF112, RORB, RPL29, RUVBL2, S100A14, S1PR1, SDK2, SEMA4B, SEMA7A, SFRP1, SKAP1, SLITRK4, SOX11, SPDL1, SPDYE18, SPHK1, SPRY3, STN1, TAFA3, TAS2R4, TGFB1, THSD1, TICAM2, TLR1, TLR6, TMEM98, TNFAIP3, TNFAIP6, TNFRSF21, TNFSF18, TREM2, TXK, TYRO3, UBA6, VEGFC, WNT5A, WWTR1, YBEY, ZBP1, ZMIZ1
Column: NIHMS2045162-supplement-Supplementary_Table_2.xls-GO_MSC-KSvsMSC-KSHVKS_Long-Unnamed_46

Genes (194): ACOD1, ADAMTS1, ANAPC5, ANAPC7, APP, ARID1A, ATRX, B2M, BAIAP2, BANK1, BCL2L1, BMP4, BRCA2, BRINP1, BST2, BUB1B, C1GALT1C1, C1QTNF4, C8A, CASP1, CCDC88A, CCNG1, CCR1, CCT3, CD177, CD44, CD9, CD96, CDC20B, CENPF, CENPO, CIT, CKLF, CLCF1, CLSPN, CRB2, CRH, CSF1, CTSK, CXCL10, CXCL12, CXCL2, CYP19A1, DAPK2, DCUN1D3, DNAI3, DOCK8, DROSHA, DSCC1, EIF2AK4, EMP2, ENDOG, EPHB1, ERAL1, ERBB4, EXO1, FCER1G, FCGR3A, GALNT14, GATA2, GLI3, GPR4, GPRASP3, GSTP1, H2BC6, H4C1, HIF1A, HLA-DQA2, HLA-G, HNRNPA2B1, HNRNPU, HS3ST3B1, HSPA8, HYAL2, IFNA13, IL12A, IL4I1, IL7, IRF1, ITGA4, ITGAM, ITGB3, KAT2B, KAT6A, KCNJ8, KDR, KIF14, KIF2C, KLRC3, KRT12, LACC1, LAMA1, LBP, LOXL3, LPAR1, LRFN3, LRPPRC, LRRK2, LSM10, LY96, MALRD1, MAPRE1, MCM4, MDFIC, MDK, MILR1, MMD, MMP14, MRPS24, MYD88, NCAPG, NECTIN1, NEDD4L, NHP2, NKD1, NLGN2, NOTCH3, NR2F2, NTRK2, NUP62, NUSAP1, OAS1, OR2A42, OR2S2, OR51B5, OR51E2, OR9A4, P2RY2, PARP14, PBK, PCDHB2, PDE4B, PDK4, PLA2G2A, PLA2G5, PML, PNP, PRKACA, PRKCB, PRNP, PSMB6, PSME1, PTGFR, PYCARD, RAC2, RAD54B, RAET1E, RALA, RBPJ, RIMS2, RMI2, ROBO1, RP1L1, RPS9, S100A13, S1PR2, SAMHD1, SEMA3D, SEMA3G, SEMA6B, SERINC5, SERPINA1, SFRP1, SH2B3, SHMT1, SOX11, SPRY1, SRD5A2, SSX2IP, STIL, TAS2R4, TBL1X, TBXA2R, TFRC, TGFB1, TGFB3, TGM2, TICAM2, TIMP4, TLR6, TMEM38B, TMEM98, TNFAIP3, TNFAIP6, TNFSF18, TREM2, TTK, UCHL1, UNC5A, VEGFB, WNT5A, XRCC5, ZFP36L1, ZFYVE28
Column: NIHMS2045162-supplement-Supplementary_Table_2.xls-GO_MSC-KSvsMSC-KSHVKS_Long-Unnamed_47

Genes (185): ACOD1, ADGRB1, ADGRG1, ALDH1A2, ALDH1A3, ANKH, ASCC2, ASF1A, ATP8A2, ATRX, BCL2L1, BCL7C, BEX4, BMP4, BTN3A2, BTN3A3, C1GALT1, C1GALT1C1, CACNG7, CARD19, CASP2, CCL13, CCL20, CCND1, CCT7, CD47, CD79A, CD83, CDHR3, CDKN2A, CENPF, CHEK1, CLTC, CNTN5, COL13A1, CPLX1, CREB3L1, CRHBP, CRTAM, CRYGN, CTDNEP1, CTSK, CX3CL1, CXCL12, CYTH4, DARS2, DKC1, DLGAP5, DPY19L2, DPYSL3, DSEL, DSN1, EMP2, EPHA7, EPHB2, ESR1, F2RL3, FCN3, FEN1, FKBP1B, FLRT3, FUT8, FZD1, GATA2, H2BC11, HECW2, HFE, HIF1A, HIPK2, HLA-DQA2, HLA-F, HLA-G, HNRNPU, HOMER3, IFNA1, IFNE, IKBKB, IL15, IL15RA, IRF4, ITGA4, ITGAM, KAT6B, KLHL22, LBP, LRRK2, MAD1L1, MAGEL2, MAP4K4, MBL2, MDK, MMD, MMP14, MRPL53, MTHFD1, MYADM, MYD88, NCAPH2, NDC80, NDRG4, NHP2, NLGN2, NOTCH3, NPTX1, NR2F2, NTRK2, OAS1, OR51E2, OR52W1, OR5P3, OR9A4, P2RY12, P2RY6, PAM16, PCDHA6, PCDHGC3, PDPN, PFN2, PGLYRP2, PIK3R3, PLK1, PLPP3, PNKD, POLE4, PRKCQ, PROCR, PSD3, PTGFR, PTPA, PTPRZ1, PYCARD, RAB3B, RAC2, RAD51AP1, RAD54B, RECQL4, RELB, RET, RIGI, RND2, RNF157, RP1L1, RPL6, RRS1, SALL2, SEMA3D, SEMA7A, SERINC5, SFRP1, SGO1, SIX4, SKAP1, SKI, SLC15A3, SOCS1, SPHK1, SQOR, STARD13, SYT4, TAS2R4, TBX5, TENM4, TESPA1, TGFB1, TLR6, TMEM108, TNFAIP3, TNFRSF14, TNFSF18, TREM1, TREM2, TRIM46, TRIOBP, TSLP, TSPAN6, TSPO, TXK, TYRO3, USP14, VEGFC, WNT5A, WWP1, WWTR1, ZMPSTE24, ZNF365
Column: NIHMS2045162-supplement-Supplementary_Table_2.xls-GO_MSC-KSvsMSC-KSHVKS_Long-Unnamed_48

Genes (185): ABI3, ACOD1, ADRB2, ANAPC11, APOL3, APP, ARID1B, ASCC2, ASCC3, ASPH, ATM, B2M, BARHL1, BATF, BCL10, BDKRB2, BOD1, BRCA1, BRSK2, CACNG7, CARM1, CASP1, CCL20, CCR1, CD274, CD300H, CD83, CDC20B, CDKN2A, CHRAC1, CHST4, CIB1, CLNK, COL18A1, CRACD, CRH, CX3CL1, CXCL12, DCN, DDX60, DGAT2, DGKB, DNMBP, DSCC1, EFL1, EIF4G1, EMILIN1, EPHA4, EPHB2, ERLIN1, EXO1, FAIM2, FBL, FCER1G, FLT4, FOXM1, FPR2, GDAP1, GDF11, GLI3, GNAT3, H2BC21, H2BC6, HLA-DMA, HLA-E, HLA-F, HLA-G, HOMER3, HSD17B10, HSP90AA1, HYAL2, ICAM5, ID1, IFNE, IGF1, IL12A, IL15RA, IL27RA, IL4I1, IL6ST, INSIG1, IRAK2, IRF1, ISG15, ITGB3, ITM2A, ITPKA, KIAA0319, KIF14, KITLG, KLHL22, LAMP2, LBP, LIMK1, LMO3, LOXL3, LRRK2, LTBR, MACIR, MAD1L1, MAP1A, MAP1B, MAP9, MAPKAPK3, MAPRE2, MCM2, MDK, MED27, MRPL4, MX1, MYD88, NECTIN1, NOVA2, NTRK2, NUDC, OR5P3, OR9A4, P2RY4, PAK1, PARD3, PARP1, PARP10, PAX6, PCDHAC2, PCDHGC5, PDS5B, PLSCR1, POU2F2, PPEF1, PRIM2, PRNP, PSMC5, PTN, PTPRZ1, PYCARD, RAB8B, RACGAP1, RARG, RBPJ, RET, RGS2, RHNO1, RNF125, RORB, RP1L1, RPE65, SALL2, SEMA7A, SFRP1, SGO1, SH2B3, SHISA7, SHMT1, SHOX2, SIPA1L3, SIX4, SMARCAL1, SOCS1, SOX11, SPRED3, SPRY3, SQSTM1, ST8SIA2, STX1B, STXBP1, TAFA3, TBX3, TBXA2R, TBXAS1, TENM4, TGFA, TICAM2, TMTC1, TNFAIP6, TNFRSF17, TREM1, TREM2, TRPV2, TTK, TUBG1, USP18, VAV1, WNT5A, ZFP36L1, ZWINT
Column: NIHMS2045162-supplement-Supplementary_Table_2.xls-GO_MSC-KSvsMSC-KSHVKS_Long-Unnamed_49

Genes (186): ABI3, ABL1, ADGRB1, ADORA1, AGTR1, AIM2, AKR1C4, ALDH1A3, ANAPC7, APIP, ARRB1, ASCC3, AURKA, AZU1, B2M, BAG2, BAZ1B, BMP4, BTN3A1, BTN3A2, CANT1, CASP4, CCL8, CCNB1, CCNG1, CCR1, CD248, CD44, CD9, CD96, CDC20, CDC27, CDK1, CENPE, CHST4, CLCF1, CRABP2, CRB2, CTSB, CX3CL1, CXCL10, CXCL12, CYBA, DLGAP5, DOCK8, DPF3, DYRK3, EIF5A2, EMP2, EPHA4, EPHA7, EPHB1, EPHB2, ESR1, FANCD2, FAT2, FBH1, FCN3, FERMT1, FGF20, FURIN, FZD8, GCNT2, GDF5, GLI3, GPR4, GRIK5, GRWD1, H2BC11, HAS1, HASPIN, HCN1, HLA-DMA, HNF4G, HPRT1, HYAL2, ICAM5, IFNA13, IL17RA, IL27RA, IL4R, IL6ST, INF2, ITGAM, ITGB1, KAT6A, KIF14, KL, KLRB1, KLRC3, KMO, KPNA7, LCN1, LGALS3, LOXL3, LPAR1, LY96, MAP1B, MAP2K6, MBOAT7, MCM8, MDK, MGAT4C, MMP14, MOV10, MRPS23, MRPS24, MRTO4, MTHFD1, MYADM, MYD88, MYOD1, NKG7, NKX6-1, NLGN1, NMI, NTRK2, OPN1LW, OR13C4, OR1C1, OR5P3, PAK1, PAX6, PCBP2, PCDHA11, PCNA, PDGFD, PDK4, PDPN, PLB1, PLEKHG4, PRICKLE1, PSMD2, PYCARD, RAB39A, RAB3A, RAB7B, RHOU, RNF125, RNF157, ROBO1, RPE65, RPL12, S100A13, SALL2, SCNN1B, SEMA3D, SEMA4B, SEMA7A, SFRP1, SH2B3, SH3BP1, SHANK1, SHLD1, SLC39A8, SLC4A8, SOCS1, SPRY1, STUB1, STX1B, STXBP1, SYT4, TAFA3, TAP2, TBXA2R, TENM1, TMEM98, TMTC4, TNFAIP3, TNFAIP6, TNFRSF14, TNFRSF21, TNIP3, TOP2A, TPX2, TRAF3IP2, TREM2, TRIM46, TSPAN32, TSPYL2, UTP3, VRK1, WIZ, WNT5A, ZMIZ1, ZNF385A
Column: NIHMS2045162-supplement-Supplementary_Table_2.xls-GO_MSC-KSvsMSC-KSHVKS_Long-Unnamed_50

Genes (179): ABCA12, ABI3, ADGRG1, ADTRP, AIM2, ALDH1A3, ASF1A, ATM, ATP8A2, AURKA, B3GALNT1, BANK1, BCL2L1, BHMT2, BLNK, BMP4, BRCA2, C1GALT1, CBR1, CCR1, CCRL2, CD274, CD300A, CD44, CD47, CD96, CDK1, CENPE, CHEK1, CHST2, CLCF1, CNTNAP2, CNTNAP4, CRTAM, CRYBB1, CX3CL1, CXCL10, CXCL12, CXCL2, CYFIP2, DARS2, DHX9, ECT2, EIF6, EMILIN1, EPHA4, EPHA7, EPHB2, FBH1, FBXO5, FCGR3A, FCN3, FKBP1A, FLOT2, FRZB, FZD1, FZD8, G6PD, GAS2, GFM1, GINS2, GLI3, GNAT3, GPAM, GPER1, GZMB, H2BC12, HECTD3, HLA-DQA2, HLA-F, HLA-G, HYAL2, IL6ST, IRAK3, IRS2, ISLR2, ITGB3, ITPKA, KDR, KIAA0319, KIF14, KIF2A, KLHL22, LGR4, LRP8, MAD2L1, MAD2L1BP, MAP2K6, MBL2, MCIDAS, MCM3, MCOLN2, MDGA1, MDK, MED27, MMP14, MTCH2, MYD88, NAF1, NAP1L5, NDNF, NECTIN1, NEDD4L, NEK2, NET1, NKD1, NLGN1, NPTX1, NSFL1C, NTRK2, NUF2, OAS2, OR4F17, OR52N2, PBK, PBRM1, PCDHB2, PDE4B, PDK3, PLET1, PRKG1, PTGES3, RAB8B, RAC2, RAD54B, RASA1, RELB, RERG, RET, RIGI, RIMS2, ROBO4, RPA1, RPE65, RPL18, RPS21, S100A13, SEMA3G, SEMA6B, SFRP1, SH2B3, SH3BP1, SHOX2, SIRT6, SIX4, SKAP1, SLITRK4, SMARCA4, SOBP, SPHK1, SPRED2, SPRY1, STXBP1, SYT4, TBXAS1, TDP2, TENM1, TESPA1, TFAP4, TGFA, TGFB1, TGFB3, TICAM2, TMEM106A, TMEM108, TNFAIP3, TNFSF13B, TREM1, TREM2, TRIM46, TRPV4, TSPAN32, TYRO3, USP14, VAV1, VEGFB, WASF3, WNT5A, ZWINT
Column: NIHMS2045162-supplement-Supplementary_Table_2.xls-GO_MSC-KSvsMSC-KSHVKS_Long-Unnamed_51

Genes (174): ABCA1, ABCE1, ACP5, ADD2, ADD3, ALDH1A3, APC, APIP, ASCC2, ATM, ATP2B4, BAG2, BCL10, BCL2L1, BRCA1, BST2, C2, CADPS2, CARD19, CCND1, CD247, CD274, CD276, CD79A, CDCA8, CDK1, CHEK2, CKLF, CLCF1, CLNK, CNTNAP4, COL8A2, CRYBB1, CSF1, CX3CL1, CXCL10, CYFIP2, CYP19A1, DHX9, DLX1, DTD1, EHMT2, ELOVL4, EMILIN1, EMP2, EP400, EPGN, EPHB2, ERCC1, FBXO5, FLRT3, FNDC4, GADD45G, GATA2, GCNT2, GNGT1, H2BC21, HLA-G, HSPA5, ICAM1, IFITM1, IFNE, IKZF3, IL12A, IL1R1, IL6ST, IRAK2, IRF1, ITGA4, ITGAM, KDR, KIAA1755, KITLG, KLRC3, LAMA2, LGALS3, LGR6, LIMK1, LPAR1, LRFN3, LY96, MAPKAPK3, MCM2, MCM5, MCOLN2, MDK, MMP14, MMP2, MRPL13, MRPL4, MSH2, NBN, NDC80, NLGN1, NPAS2, NPTX1, NR2F2, NRN1, NUF2, OR1C1, OR2C3, OR2L13, OTP, PAK1, PARP1, PCDHA9, PCDHGA11, PDCL3, PDE4B, PDGFD, PDGFRA, PDK4, PDPN, PLAUR, PLSCR1, PNP, PRAP1, PRELID1, PRRX1, PTN, PTPRN2, PYCARD, RAB13, RAMP3, RARB, RASA2, RBPJ, RET, RHOU, RIGI, RPS15, RPS28, RXFP1, SH3KBP1, SIPA1, SIX4, SLC35B2, SLF2, SMARCA4, SMC1A, SOCS1, SPAG5, SPHK1, SPSB1, SRPX2, STMN1, STXBP1, TBC1D4, TBL1X, TBX3, TENM1, TGFA, TICAM2, TLR1, TLR6, TNFRSF14, TNFRSF21, TNIP3, TREM2, TSLP, TSPYL2, TTL, TXK, UNC13C, UNC5A, VCP, VEGFB, VEGFC, VEPH1, WNT5A, ZDHHC15, ZMIZ1, ZNHIT1, ZWILCH
Column: NIHMS2045162-supplement-Supplementary_Table_2.xls-GO_MSC-KSvsMSC-KSHVKS_Long-Unnamed_52

Genes (167): ADRB2, ADTRP, AFP, AHI1, AKAP12, AKR1C2, ANAPC1, ARID1A, ASCC3, BCCIP, BST2, BTN3A3, BUB1, CACNG2, CANT1, CASK, CASP1, CBR1, CCNB1, CCNK, CD109, CD274, CD83, CENPN, CHMP5, CHST4, CLNK, CRABP2, CRYBB1, CSF1, CX3CL1, CXCL10, CXCL12, DLGAP5, DPF3, DSEL, DTD1, DTNBP1, EFHC2, EMILIN1, EPHA4, EPHB2, ESR1, EXO1, F11, FASN, FBP1, FCN3, FLRT3, FPR2, FURIN, FZD1, G6PD, GLI3, GNGT1, GPER1, HACD4, HK2, HLA-B, HLA-DMA, HLA-DQA2, HLA-F, HPRT1, HS6ST2, HSPA5, ICAM1, IFNA1, IL1R1, IL4I1, IL4R, IRAK3, IRF4, KDR, KIF15, KLRC3, LBP, LPCAT1, LRP8, LY96, MACROH2A2, MBL2, MCOLN1, MDGA1, MDK, MKKS, MMP14, MMP2, MRPL22, NABP2, NAP1L5, NDRG4, NKX6-1, NLGN1, NLRP9, NPTX1, NTRK2, NUP188, NUSAP1, OR10A4, OR2A42, OR4F17, PARP14, PDGFRA, PGAM5, PLAUR, PPARGC1A, PPT1, PRNP, PROX1, PSD, PTPN23, PYCARD, RAB3A, RAB7B, RAC2, RARG, RBPJ, RET, RIMS2, RMI2, RNF125, RORB, ROS1, RPL35, RPS6, RUVBL1, SCN1B, SDC4, SEMA7A, SHC1, SLITRK4, SMARCA5, SMARCC1, SOCS1, SOX11, SPRY3, SPRY4, SQSTM1, SSBP1, STMN1, STUB1, SYT3, TERF2, TFAM, TFPI, TGFB1, TGM2, TICAM2, TIMELESS, TNFAIP3, TNFRSF14, TREM2, TRIM21, TRO, TSPYL2, TSR3, TXK, TYRO3, UBE2C, UGT8, UNC13C, WNT5A, WWTR1, YLPM1, ZBP1, ZMPSTE24, ZWILCH
Column: NIHMS2045162-supplement-Supplementary_Table_2.xls-GO_MSC-KSvsMSC-KSHVKS_Long-Unnamed_53

Genes (172): ADGRG1, ADRB2, ANAPC15, APIP, APP, ARHGAP18, ASXL2, ATP5IF1, B2M, BAIAP2, BHMT2, BMP4, BRCA2, BST2, BUB1, CANT1, CAPN1, CASP1, CCL20, CCR1, CD177, CD300A, CDC20, CENPE, CENPF, CENPK, CHMP3, CHST2, COL14A1, CSF2RA, CTTNBP2, CX3CL1, CYFIP2, DOCK10, DOCK8, DSN1, DTX3L, EMB, EPGN, EPHA7, EPHB1, EPHB2, EXO1, FBH1, FBXO5, FCN3, FZD8, GATA2, GBA1, GCNT2, GINS3, GLI3, GNGT1, GRP, GRWD1, H3C6, HIF1A, HLA-F, HLA-G, HS3ST3B1, HSP90AA1, IFI16, IL31RA, IL37, IL4R, IL6ST, IRAK3, ISG15, KMO, LCP1, LDOC1, LEF1, LGALS3, LIX1L, LOXL3, LPAR1, LY96, MAD2L1, MAD2L2, MAP1B, MBL2, MCM2, MCOLN2, MDC1, MILR1, MKKS, MRPL37, MRPS23, MYO7A, NCOR2, NDRG4, NHEJ1, NKX3-2, NKX6-1, NOP16, NOTCH1, OAS1, OR2K2, OR2L13, OR51E2, PDE4B, PDGFD, PDSS2, PGF, PIK3CB, PIK3R1, PIK3R2, PLSCR1, PNP, PPP2R1A, PRAP1, PRKACA, PRKCB, PRKCQ, PRKG1, PRNP, PTPRZ1, PYCARD, RAB7A, RAB7B, RAC2, RAET1E, RASA2, RECQL, RELB, RIMS2, RORB, RPS14, RPS3A, RUNX2, SCN1B, SDF2L1, SEMA3G, SEMA4B, SEMA7A, SERTAD2, SGO2, SH3PXD2B, SIX4, SLITRK4, SMARCA4, SOCS1, SPDL1, SPRY1, SSBP1, SSR3, STAG1, STN1, TENM4, TESPA1, TFPI, TGFB1, TICAM2, TLE1, TLR1, TLR6, TMBIM4, TMEM106A, TMEM98, TNFAIP3, TNFAIP6, TOP1, TRAF3IP2, TREM1, TRIM13, TSC22D4, TSPAN32, TYRO3, VEGFC, WNT5A, XYLT1, ZDHHC15
Column: NIHMS2045162-supplement-Supplementary_Table_2.xls-GO_MSC-KSvsMSC-KSHVKS_Long-Unnamed_54

Genes (167): ADGRB1, ADRB2, ARRB1, AXIN2, AZU1, B2M, BAD, BCL10, BCL2L1, BICD1, BMP4, BRCC3, BTNL8, BUB1, C1QTNF4, CAPZA3, CCL20, CCR1, CCT6A, CD177, CD274, CD300A, CD47, CD79A, CDKN2A, CENPN, CLCF1, CLPB, CNTNAP2, CX3CL1, CYLD, CYP46A1, DDX11, DHX9, DPY19L2, DTX3L, DYRK3, EMP2, EPHA4, EPHA7, EPHB1, EPHB2, FADS1, FBXO4, FCER1G, FCGR3A, FLRT3, FURIN, GCLM, GFM1, GPSM2, GRN, HACD4, HFE, HIF1A, HIPK2, HLA-C, HLA-F, HLA-G, HNRNPU, HPN, HS6ST2, IBSP, ICAM1, IDS, IKZF3, IL37, IL6ST, INCENP, INO80D, IRAK2, IRF4, ITGA4, ITGAM, ITPKA, KAT2B, KCNMB1, KDR, KIAA0319, KIF15, KIF2C, KRT12, LAMA2, LBP, LGALS3, LIMK1, LRFN3, LRRK2, LRWD1, MACROH2A2, MAFB, MAPK3, MAPKAPK3, MDK, MFSD2A, MKKS, MLKL, MRPL58, MYBL2, MYD88, MYPN, NCAPG, NEURL1, NMI, NOTCH1, NUDC, OR2A42, OR51B5, OSR1, PARP14, PAX6, PCBP2, PCDHGC3, PDGFD, PDGFRA, PELP1, PIK3CB, PLEKHG4, PNP, POLQ, PRAP1, PRNP, PRPF19, PTHLH, PTPRN, PYCARD, RAB11A, RAB7A, RAB7B, RBPJ, RMI2, RNF112, RORB, ROS1, S100A13, SACK1D, SEMA3C, SEMA3G, SEMA6B, SEMA7A, SH3PXD2B, SIPA1, SLX4, SPRY1, SQSTM1, STXBP1, TAF1B, TBX3, TBXA2R, TESPA1, THEMIS2, TICAM2, TICRR, TMEM106A, TMEM98, TNFAIP3, TNIP3, TREM2, TYRO3, UBA6, UBB, UTP4, VAV1, WNT5A, ZDHHC15, ZMIZ1, ZNF703
Column: NIHMS2045162-supplement-Supplementary_Table_2.xls-GO_MSC-KSvsMSC-KSHVKS_Long-Unnamed_55

Genes (171): AADAT, ACOD1, AIM2, ALOX12B, ANAPC1, APOBEC3C, APP, ATR, AURKA, BABAM2, BARHL1, BCL10, BCL7C, BHMT2, BMP4, BST2, BTN3A1, CAMK4, CCR1, CCT4, CD247, CD83, CDK4, CDKN2A, CEBPE, CENPE, CENPF, CLCF1, CLNK, CNTFR, CRYGN, CX3CL1, CXCL12, DAPK2, DCTN2, DLGAP4, DTD1, DUSP3, EFNA2, EGFLAM, ELOVL4, EMP2, ENG, EPHA4, EPHB1, EPHB2, ESR1, EXO1, F2RL3, FBN2, FBP1, FBXL19, FCER1G, FEN1, FPR2, FZD1, G6PD, GATA2, GCNT2, GDF15, GPRASP3, GPX1, GRP, GRPR, HLA-DMA, HNRNPA1, HNRNPC, HNRNPU, HSP90AA1, HYAL2, IFI16, IL12A, IL1R1, IL1R2, IL27RA, IL4I1, IL4R, IRAK2, IRF4, ISG15, KIF11, KIF14, KNSTRN, KRT12, LAMA2, LDOC1, LGR4, LIMK1, LRFN3, MDC1, MDGA1, MDK, MFSD2A, MMP14, MMP2, MRPL13, MYD88, NECTIN1, NKX6-1, NMB, NOL6, NOTCH1, NPM1, NSUN3, NTRK2, OR2A42, OR51E2, OSR1, PAK1, PCDHB5, PDE6G, PDGFD, PDGFRA, PDS5B, PIK3CB, PITX1, PLAUR, PPIB, PPP1R13L, PSMG2, RAB7B, RAC2, RAPGEF5, RARB, RBPJ, RET, RND2, RNF125, ROBO4, RPS2, S1PR1, SEMA4F, SEMA7A, SH2B3, SH3PXD2B, SHISA5, SIGMAR1, SKAP1, SLC12A7, SMARCAL1, SMYD3, SPDL1, SPI1, SPRY1, STX1A, STX3, STXBP4, SUPT6H, SUV39H1, SWAP70, TAP2, TAS2R4, TBXA2R, TCF7, TGFB1, TGFB3, TLR6, TMTC1, TNFAIP3, TSPAN6, TXK, TXNDC17, TYRO3, UBB, UTP11, VWF, WNT5A, XRCC6, XYLT1, ZBTB38, ZNF385A
Column: NIHMS2045162-supplement-Supplementary_Table_2.xls-GO_MSC-KSvsMSC-KSHVKS_Long-Unnamed_56

Genes (161): ADRB2, AKR1A1, ARHGAP15, BABAM2, BAIAP2, BCCIP, BCL10, BCL7B, BCL7C, BMP4, C2, CAB39L, CARD16, CASP1, CASP3, CD109, CD274, CD44, CDC20, CDC25B, CDCA8, CDHR3, CDK1, CENPH, CHEK2, CLCF1, COL18A1, CPLX1, CRABP2, CRYGN, CX3CL1, CYP19A1, DHX29, DONSON, EDEM2, EMP2, EPG5, EPHA4, EXOSC7, EXTL2, FADS1, FASN, FASTKD2, FCER1G, FCGR3A, FSCB, FUS, FYCO1, FZD1, G6PD, GCNT2, GDF5, GPAM, HFM1, HLA-B, HLA-DMA, HOXA5, HSP90AA1, HSPA5, ID1, IL27RA, IL4R, IL6ST, IRAK2, IRF4, IRS2, ITGA4, ITGA6, KIAA1755, KLRB1, KLRC3, KRT12, LACC1, LDOC1, LOXL3, LRP8, LRRK2, MACROH2A1, MAD1L1, MAD2L2, MAN1A1, MAP1A, MAP1B, MAPRE2, MGAT4C, MGME1, MMP14, MMP2, MRPL22, NAPA, NDC80, NECTIN1, NEDD4L, NGEF, NKX3-2, NTN1, OR51E2, OR9A4, OSR1, OTP, PARP9, PAX5, PCDHB16, PCLO, PDE4B, PFN2, PGF, PIK3R3, PIM2, PLA2G2A, PLSCR1, PNP, POM121C, PRKCQ, PRNP, PSMB10, PSMB3, PYCARD, RAB7A, RAC2, RARG, RELB, RET, RIPOR1, RNF125, RNF157, ROS1, RPS27L, RUNX2, S100A11, SAMHD1, SEMA6B, SEMA7A, SIPA1L3, SOCS1, SOD2, SOX4, SSBP1, STX1A, SUPT16H, SYN2, TAF1B, TBCE, TBX5, TFPT, TNFAIP3, TNFRSF21, TOP2A, TP53BP1, TREM2, TRPV2, TSLP, TYRO3, USP13, VAV1, VWF, WNT5A, XRCC1, ZC3H15, ZMIZ1, ZNF365
Column: NIHMS2045162-supplement-Supplementary_Table_2.xls-GO_MSC-KSvsMSC-KSHVKS_Long-Unnamed_57

Genes (159): ACOD1, ALDH1A2, ANAPC7, ANOS1, APP, ATR, ATRX, AURKA, B2M, BAG6, BLNK, BMP4, BUB3, C1GALT1, CABIN1, CAPZB, CCL13, CCND1, CD96, CDC20, CDK1, CDKN2A, CHRNA9, CLNK, CLSPN, CNTF, CPE, CREB3L1, CRYGN, CTSV, CX3CL1, CXCL12, CYP19A1, CYP26C1, DOCK8, DOK1, DYNC1LI1, EDEM1, EIF2AK4, EIF3E, EIF5A, ELOVL4, EMILIN1, EPHA4, EPHA7, EXTL2, FCGR3A, FEN1, FLRT3, FURIN, GBP7, GCK, GDF5, GPR4, GPR88, GPX1, H3-3A, HLA-DQA2, HLA-F, HPRT1, HS2ST1, HSP90AA1, HYAL3, ICAM1, IL12A, IL1R1, IL21R, IL4I1, IL6ST, INCENP, IRAK3, IRF1, ITGA6, ITM2A, KARS1, KDSR, KIAA0319, KIF2C, KLRC3, LACC1, LPAR1, MAPKAPK3, MBL2, MCM2, MDK, MFHAS1, MFSD2A, MRPL37, MYD88, NBN, NCOR2, NDNF, NEK6, NEURL1, NIP7, NKG7, NKX6-1, NLGN2, NMB, NMI, NPM1, NT5E, NTRK2, OR5P3, OTP, P2RY12, P2RY4, PAG1, PCDHB7, PDGFD, PGLYRP2, PMEPA1, PPARGC1A, PRKACA, PRKCQ, PRNP, PYCARD, RARG, RASA1, RERG, RET, ROM1, RPS27L, RRM2B, RRP12, SCNN1B, SDC4, SEMA3D, SEMA3G, SEMA4B, SEMA6B, SEMA7A, SGO1, SIPA1, SIPA1L3, SKAP1, SLC4A8, SOX11, SPDYE16, SPRY1, SRPX2, STX1B, STXBP1, TFRC, TGFB1, TNFRSF14, TNFRSF21, TNKS, TPX2, TREM2, TRIB2, TUBG1, TUFM, TXK, VAV1, WDHD1, ZFP36L1, ZMIZ1, ZWINT
Column: NIHMS2045162-supplement-Supplementary_Table_2.xls-GO_MSC-KSvsMSC-KSHVKS_Long-Unnamed_58

Genes (158): ACSL6, ADCY1, ADD3, ADGRE1, ADTRP, AKR1B1, APEX1, APP, ARRB1, AURKA, B2M, BAMBI, BCL2L1, BCL3, BMP4, C18orf32, C2, CARD16, CASK, CASP6, CCL13, CCNB1, CCND3, CCT7, CD300A, CD8A, CD96, CDC25B, CENPE, CENPH, CHMP3, CIT, CLCF1, CLNK, COL9A3, CRABP2, CUL3, CX3CL1, CXCL12, CYLD, CYP3A4, DAXX, DLGAP5, DLX1, DNAJA1, EMILIN1, EPHA7, ERCC1, ESR1, FAF1, FASN, FAU, FBN2, FBP1, FNDC4, FRZB, FZD8, GATA2, GBA1, GLI3, GNAT3, H2BC11, HCN1, HFE, HHIP, HIF1A, HLA-B, HLA-G, HPN, HS2ST1, HSPA8, ICAM1, IL15, IL4R, IMP4, IRF4, KCNJ8, KLHL22, KLRC3, LOXL3, MAD2L1, MALSU1, MAPKAPK3, MBL2, MDK, MMP2, MRPL58, MYD88, NBN, NDNF, NEURL1, NTRK2, NUSAP1, P2RY12, P2RY8, PAK1, PCLO, PDGFRA, PIGR, PLAUR, PLK1, PML, POLB, POLD1, PPARGC1A, PRKACA, PRKG1, PRNP, PSMG2, RAB1B, RAB7B, RARG, RIGI, RMDN1, RMI2, RNF125, RPA2, RPL27, S100A13, SACK1D, SDC4, SEMA3D, SEMA6B, SEMA7A, SHTN1, SIPA1L3, SLC39A8, SMARCC1, SOX11, SPI1, SPRY1, SQSTM1, SRPX2, SYT3, TCF7, TESPA1, TFAP4, TGFB1, TGFBR3, TICAM2, TICRR, TIMP1, TLR6, TLX2, TNFRSF14, TNIP3, TOP2A, TREM2, TSPAN32, TTL, TYRO3, VAV1, VEGFB, VEGFC, VIM, WNT5A, ZFP36L1, ZMPSTE24
Column: NIHMS2045162-supplement-Supplementary_Table_2.xls-GO_MSC-KSvsMSC-KSHVKS_Long-Unnamed_59

Genes (155): ACMSD, ADCY1, ADGRB1, AIM2, ALDH1A2, APOBEC3B, APP, ARHGAP24, ASPH, ATM, BAG6, BARHL1, BCL10, BCL2L1, BCL7B, BMP4, BTNL8, CANT1, CAPZA3, CARD16, CCL8, CD177, CD247, CD300H, CD79A, CD83, CEBPE, CHEK1, CLPB, CLSPN, CRHBP, CSF1, CSGALNACT2, CX3CL1, CXCL14, CYLD, DDX11, DGKH, DHRS9, DLX1, DONSON, DTNBP1, EDEM1, EIF3L, EMILIN1, EML3, EPHB1, EPHB2, ESF1, ESR1, FCER1G, FCN3, FLII, FRZB, GALNT4, GNL3L, GRB14, GRN, H2AX, H3-3A, HCN1, HIF1A, HLA-E, HLA-G, HPRT1, HSP90AA1, HSP90AB1, HYAL2, IARS2, ID1, IKBKB, IL17RA, IL4R, KAZALD1, KIAA0319, LACC1, LAMA2, LGALS3, LGR4, LIMK1, LOXL3, LPIN1, MACROH2A1, MAD2L1, MAP1B, MCTP2, MDK, MGAT4C, MMP2, NDC80, NEDD4L, NIBAN2, NLGN1, NLRP5, NOP14, NSUN3, NTRK2, NUBP1, NUP62, OR1C1, OXCT1, P2RY12, PAK1, PARP1, PCBP2, PCDHB6, PCDHGC5, PCLO, PDGFRA, PMEPA1, PNP, PRNP, PTPN23, PYCARD, RAET1E, RANBP1, RARG, RB1, RFC3, RND2, RNF112, RNFT2, SDC4, SEMA4B, SEMA6B, SEMA7A, SH2B3, SH3KBP1, SH3PXD2B, SIX4, SMARCA4, SOX11, SPAG5, SPRY1, SPRY4, SQSTM1, STC1, SYN1, SYNDIG1, TEX14, TFRC, TGFB1, TIMELESS, TLR6, TNKS2, TRAF3IP2, TRAPPC12, TREM2, TSPAN32, TXK, USP28, VAV1, VEGFC, ZFP36L1, ZWINT
Column: NIHMS2045162-supplement-Supplementary_Table_2.xls-GO_MSC-KSvsMSC-KSHVKS_Long-Unnamed_60

Genes (149): ACOD1, ADGRB1, ADRB2, ADTRP, ANAPC5, APP, ARHGAP24, ATAD5, B2M, BANK1, BCL10, BDKRB2, BMP4, BNC2, BRCA1, BST2, BTN3A1, CADPS2, CASP1, CASP3, CCL13, CCNK, CD83, CEBPE, CHEK2, CHRNA9, CRABP2, CSGALNACT2, CXCL10, CXCL12, CYP3A4, DAPK2, DAXX, DCLK1, DIMT1, DOCK8, DONSON, DPF3, DSG1, DYNC1LI1, EGR2, EMILIN1, EMP2, ENDOG, EPHA7, EPHB2, FASTKD2, FCER1G, FCN3, FMO1, GBP7, GDF11, GPAM, GPRASP3, GPX1, GSPT2, H2AC8, H3-4, HCFC1, HCN1, HCRT, HFE, HIF1A, HLA-C, HLA-DQA2, HORMAD2, HS3ST3A1, HSP90AA1, HSPA1B, HSPH1, HYAL3, IFNE, IL15RA, IL27RA, IL4I1, IL4R, IL6ST, IMP3, IQSEC2, ISG15, ITGA6, KDR, KIF22, LAMB1, LRRK2, LY96, MAP1B, MCTP2, MDGA1, MID1IP1, MRPL42, MT1M, MYD88, NAT10, NKD1, NLGN1, NLGN2, NT5E, OR4F17, OTOL1, P2RY12, PCDHGC3, PDK3, PIK3CB, PLSCR1, PML, PPT1, PSMB6, PSMC5, PTPA, PYCARD, RARB, RHNO1, RNASEH2B, RPE65, RPS4X, SAP130, SERINC5, SERTAD2, SHOX2, SIPA1, SIRT6, SIX4, SLC11A2, SMARCA4, SOCS1, SOCS5, SOX11, SPDL1, SPRY1, SSRP1, ST3GAL4, STXBP1, TERF2, TGFB1, TGFB3, TIGAR, TMEM106A, TNFAIP3, TNFSF13B, TOMM20L, TRAPPC12, TREM2, TSPAN6, TTL, TUBG1, TYRO3, USP14, WNT5A
Column: NIHMS2045162-supplement-Supplementary_Table_2.xls-GO_MSC-KSvsMSC-KSHVKS_Long-Unnamed_61

Genes (149): ACOD1, ANKRD9, ANO1, APP, BUB1, BUB3, C1GALT1C1, CC2D2A, CCL8, CCNB1, CCR1, CD274, CD276, CD44, CD47, CDIP1, CHEK2, CHST11, CKAP2, CKLF, CLCF1, COL8A2, CRABP2, CUL3, CYP19A1, CYP1B1, DACH1, DAND5, DHRS9, DLGAP5, DNMBP, DOK2, DTNBP1, DYNC1LI1, EMILIN1, EPG5, EPHA7, EPHB2, ERLIN1, FAM111A, FBXO5, FCN3, FMO1, FZD8, GAS2, GPX1, H3C6, H4C14, HCRT, HLA-DMA, HLA-F, HS6ST2, HTT, HYAL2, IFI16, IL12A, IL15RA, IL4I1, IRAK3, KIF14, KL, KYAT3, LTBR, MAP10, MAP1B, MAPKAPK3, MAPRE2, MBL2, MDGA1, MGAT2, MMP2, MRPL30, MYBL2, MYD88, NABP2, NCOR2, NKD1, NLGN1, NMI, NOTCH1, NOX4, NUDT16, NUGGC, NUSAP1, ODAM, OPTC, P2RY12, PANX2, PARP9, PCDH15, PGLYRP2, POLB, PPT1, PYCARD, RACGAP1, RET, RIGI, RINT1, RNASEH2B, RNF157, RNFT2, RPL7A, RPS6KA5, RPUSD1, SACK1D, SDC4, SEMA3D, SEMA3G, SEMA4B, SEMA6B, SKAP1, SLC5A5, SMARCB1, SOCS1, SPI1, SPRED3, SPRY1, SSX2IP, STXBP1, SYT4, TESPA1, TFRC, THAP11, TMBIM4, TMEM108, TNFAIP3, TNFRSF14, TNFRSF21, TNFSF13B, TNIP3, TRAF7, TRAPPC12, TREM2, TREX1, TRPV2, TRRAP, TSPAN10, TXK, TYRO3, UBA6, UNC13C, VEGFC, VWA2, ZDHHC15, ZFP36L1, ZMIZ1, ZNF365, ZNF385A, ZPR1
Column: NIHMS2045162-supplement-Supplementary_Table_2.xls-GO_MSC-KSvsMSC-KSHVKS_Long-Unnamed_62

Genes (149): ABCE1, ADAMTS15, ADTRP, AGTR1, AHI1, APP, AZU1, B2M, BAIAP2, BCL10, BID, BMP4, BRPF3, BTN3A1, BTNL8, C8A, CASP1, CCT2, CD300A, CDH18, CENPP, CENPW, CHL1, COL8A2, CX3CL1, CXCL12, CXCL2, DBF4, DOCK10, DPM3, DROSHA, DSN1, EPHA4, ERLEC1, ESR1, FANCM, FCER1G, FIGNL1, FPR2, G6PD, GDF5, GHR, GPER1, GXYLT1, H3-4, HLA-G, HSPA5, HYAL2, IBSP, IL4I1, IL4R, IRF4, ISG15, KIAA0319, KIF11, LOXL3, LPAR1, LRP8, LY96, MAD2L1, MAPKAPK3, MCM2, MDFIC, MDK, MFHAS1, MRPS15, NEURL1, NKD1, NKX6-1, NMB, NQO1, NTRK2, NUGGC, NUMB, OAS2, OPN5, OPRL1, OR2L13, OTC, PAK1, PARP1, PGLYRP2, PIK3CB, PIP5K1C, PPP2R1A, PRAP1, PRICKLE1, PSD3, PSMD2, PTPN23, PXN, RAB13, RAB7B, RAC2, RAET1E, RAN, RASA1, RB1, RCL1, RIGI, RINT1, RND2, RNF112, RNF138, RPL5, RPS6KA5, RPS6KA6, SACK1D, SCNN1B, SEMA7A, SHISA7, SHOX2, SLC39A8, SMARCA2, SNX9, SP100, SPRED2, SPRED3, SPRY3, STX1A, STX3, SYNDIG1, SYT4, TAP2, TENM1, TFRC, TGFB3, TGFBR3, TGM2, TICAM2, TLL2, TLR6, TMBIM4, TMEM98, TNFRSF14, TNFRSF21, TNFSF13B, TNIP3, TOP2A, TPST1, TRAF3IP2, TSPAN32, TUFM, TYRO3, VPREB3, WWP1, WWTR1, XYLT1, ZFP36L2
Column: NIHMS2045162-supplement-Supplementary_Table_2.xls-GO_MSC-KSvsMSC-KSHVKS_Long-Unnamed_63

Genes (139): ADAM19, ADGRV1, AHI1, ANAPC1, ANAPC11, ANAPC5, APEH, ATR, ATRX, AURKAIP1, BAIAP2, BCL10, BCL2L1, BLNK, BMP4, BRCA2, BTN3A1, BTN3A3, BUB3, CARD16, CCL20, CCL8, CCND1, CCND3, CD83, CD8A, CENPS, CIB1, CLCF1, CLNK, CLPB, COL11A1, COL8A2, CSF1, CYLD, CYP1B1, DAPK2, DBF4, DKC1, EPGN, EPHA4, EPHA7, ERLIN1, FBXO4, FCGR3A, FCN3, FHOD3, FURIN, GATA2, GCLM, GPRASP3, GRP, H3C6, HFE, HLA-B, HLA-DQA2, HLA-G, HNRNPU, HOXA5, HSP90AA1, HYAL2, IBSP, IFNE, IL17RA, IL31RA, IL6ST, ITGA4, ITPKA, KIF14, KLRB1, KMO, LBP, LOXL4, LRRK2, MALSU1, MAN1A1, MAP1B, MAP3K5, MFSD2A, MND1, MRPL21, MTAP, MVB12A, MYD88, NKG7, NOTCH1, NPM1, NR2F2, NUDC, NUDT14, OPRL1, PIK3R2, PLEK2, PLET1, POP7, PRKCQ, PSMB5, PSMC5, RAB7A, RAB7B, RAC2, RASA1, RPS27A, RPS6KA5, RUVBL2, S1PR1, SEMA3D, SEMA3G, SEMA4B, SEMA7A, SGO2, SH3BP1, SHISA7, SIGMAR1, SIPA1L3, SKAP1, SLFN11, SMARCA4, SNX9, SOCS3, SOX4, SPRY3, ST3GAL4, STUB1, SYNDIG1, TBX5, TENM4, TERF2, TESPA1, TGFB1, TNFAIP3, TNFRSF21, TNIP3, TREM2, TRIM46, TRPV2, TTL, UBXN2B, WDR62
Column: NIHMS2045162-supplement-Supplementary_Table_2.xls-GO_MSC-KSvsMSC-KSHVKS_Long-Unnamed_64

Genes (133): ADRB2, AHI1, ALDH1A2, ALDH1A3, ARRB2, ATRX, AZU1, B2M, BMP4, CD247, CD276, CD300A, CD47, CD79A, CENPP, CHEK1, CHEK2, CIAO2A, CNTFR, CSF1, CTCFL, CXCL10, CXCL12, CXCL2, CYP19A1, DKC1, E2F1, EFNA2, ELAC2, EP300, EPHB2, EPS8, F11, FBL, FCGR3A, FPR1, FPR2, FZD1, G6PD, GATA2, GBA1, GPER1, GPR4, GPRASP3, HASPIN, HLA-B, HLA-F, HLA-G, HPN, IDS, IL12A, IL27RA, IL4I1, IL4R, IL6ST, IQSEC2, IRAK2, IRS2, ITGAM, ITPKA, KAT6B, KIF2A, KMO, KNSTRN, LACC1, LAMP2, LCMT1, LGI3, LIMK1, LOXL3, LRRK2, MAD2L2, MALRD1, MAP3K5, MAP4, MMP2, MYD88, NLGN1, NOTCH1, NQO1, NTRK2, NUBP1, OR2A42, ORAI1, OTC, PLSCR1, POGLUT2, PPARGC1A, PRKACA, PROCR, PSMD14, PSMD2, RAB7A, RAD51, RANBP1, RELB, RIGI, ROS1, RPE65, RPL27A, RPS28, SCNN1B, SDC4, SEMA3D, SEMA4B, SEMA6B, SLC39A8, SMARCB1, SORCS3, SPAG5, SPI1, SPRED2, SPRY1, STARD13, SUB1, TACC1, TENM1, TENM4, TEX14, TFRC, TGFB3, TIMP1, TLR6, TNIK, TREM1, TRIM46, TSPAN6, TYRO3, VAV1, VEGFB, YARS2, ZMIZ1, ZNF365
Column: NIHMS2045162-supplement-Supplementary_Table_2.xls-GO_MSC-KSvsMSC-KSHVKS_Long-Unnamed_65

Genes (132): ABI3BP, ACOD1, ADGRG1, ADORA1, APOBEC3C, APOBEC3G, APP, ARRB1, ASAH1, ATRX, B2M, B4GALT6, BCCIP, BMP4, BRCA1, BTN3A3, CCND1, CCR1, CCT3, CD177, CD274, CD276, CD79A, CLNK, CXCL12, CYP26C1, DCLK1, DENR, DLX1, DOCK8, DTX3L, DUSP3, DYRK3, EGFLAM, EPG5, EPHA4, EPHB2, F11, FCER1G, FDX2, FXN, FZD1, G6PD, GBA1, GDF10, GDF5, GET3, GPRASP3, HECTD3, HECW1, HIF1A, HLA-DQA2, HPN, IARS2, IL15, IL17RA, IL4I1, IL4R, INCENP, INSIG1, IQSEC2, IRAK3, IRS2, KCNJ8, KIF15, KLRC3, LACC1, LRP8, MAD2L1BP, MAP1B, MAPKAPK3, MAPRE2, MDK, MRPS35, MRTO4, MSH2, MTAP, MYADM, MYD88, NLRP9, NUSAP1, OPN5, OR51E2, PARP9, PCDHB13, PCDHB5, PDGFD, PDS5B, PGF, PLEK, PLK1, PLK4, POLE, PPP1R13L, PRKACA, PRKCQ, PSMD14, PYCARD, RAB3A, RPS6, RPS6KA6, RPS7, S100A13, SHOX2, SIRT6, SIX4, SLITRK4, SMARCA2, SMC1A, SOD2, ST3GAL4, SYT4, TAP2, TENM1, TESPA1, TEX14, TFAP4, TGFB1, TNFSF13B, TOP2A, TRPV2, TSPAN32, TYRO3, UBB, VAV1, VCP, VEGFC, XRCC2, YAP1, ZFP36L1, ZMIZ1, ZNF175
Column: NIHMS2045162-supplement-Supplementary_Table_2.xls-GO_MSC-KSvsMSC-KSHVKS_Long-Unnamed_66

Genes (128): ACOD1, ALDH1A2, ANAPC11, APC, APIP, ARRB1, AXIN2, AZU1, B4GALT3, B4GAT1, BOD1, BRCA2, BUB3, CASP3, CCL20, CCT6A, CD177, CD274, CD83, CD8A, CDKN2A, CFL1, CHMP5, CHRAC1, CLCF1, CNTF, COL8A2, COMMD1, CRABP2, CRH, CSF1, CXCL12, EIF6, EMB, EPHB2, ERCC5, EXTL2, FANCD2, FCER1G, FCN3, FLT3LG, GPAM, GPER1, GPR4, GPRASP3, GSTM1, H2AC25, HIF1A, HLA-C, HLA-E, HLA-F, HLA-G, HTR2A, IFNL4, IL27RA, IL6ST, IRF4, ITGA4, ITPKA, KAT6B, KLRB1, LGR4, LOXL3, LY96, MALRD1, MBL2, MCOLN2, MFHAS1, MGAT2, MRPL42, MRPL54, MYD88, MYPN, NABP2, NCOR2, NDC80, NDNF, NECTIN1, NEURL1, NMI, NTRK2, PARP14, PCBP1, PCDHB16, PFDN2, PFN2, PIK3R1, PKLR, PLCL1, PNP, PPP1R13L, PRKCQ, PRKG1, PSMG2, PYCARD, RAB3A, RAB7B, RAC2, RND2, ROS1, RPS19, SEMA6B, SH3BP1, SHOX2, SLC11A2, SLC29A1, SPATA13, SPDL1, STC1, STXBP1, TBL1X, TCF7, TGFBR3, TLR6, TNFSF13B, TNIK, TPX2, TREM2, TSPAN32, TYRO3, VEGFB, VEGFC, WDR12, WIZ, WNT10A, XRCC6, ZFP91, ZNF365
Column: NIHMS2045162-supplement-Supplementary_Table_2.xls-GO_MSC-KSvsMSC-KSHVKS_Long-Unnamed_67

Genes (122): ADORA1, ALDH1A3, ATF1, AZU1, B4GAT1, BCL7B, BLNK, CA7, CARD16, CCR10, CD177, CD276, CD44, CD79A, CD8A, CDK2AP1, CENPE, CHL1, CHMP3, CSF1R, CX3CL1, CXCL10, CXCL12, CYLD, DLX1, DPYSL3, DUSP3, EIF3B, FBXO4, FCER1G, FPR2, G6PD, GATB, GBA1, GRWD1, GZMB, HASPIN, HFM1, HLA-DQA2, HLA-G, HNRNPC, HOXA1, HPRT1, HS2ST1, HSP90AA1, HSPD1, HSPH1, HYAL2, HYAL3, ID1, IFI16, IFITM1, IKZF3, IL12A, IL17RA, INSIG1, KAT6A, KCNJ8, KIF5C, KL, LAMB1, LRP8, LRRK2, LURAP1, MCM8, MDK, MLKL, MOV10, MRPL30, MSRA, MYD88, NECTIN1, NET1, NEURL1, NOTCH1, NQO1, NSUN3, NUP62, PAG1, PCDHA7, PCDHB5, PCDHB6, PIEZO2, PLCL1, PML, PPARGC1A, PPIF, PPP1R13L, PRKCQ, PRPF19, PSMD1, PYCARD, RAB7B, RAPH1, RARG, RHOU, RNF212, ROM1, RPGRIP1, SELPLG, SIRT6, SIX4, SMTNL1, SRP68, STAG1, STARD13, STUB1, STX3, STXBP1, TGFB1, TGM2, TLR6, TNFRSF21, TNIP3, TOP2A, TREM2, TRPV2, UGDH, USP13, VAV1, ZNF365, ZNF385A
Column: NIHMS2045162-supplement-Supplementary_Table_2.xls-GO_MSC-KSvsMSC-KSHVKS_Long-Unnamed_68

Paper: PMC12068558 (part 17 of 19)
